Paper: PMC9186378
Gene lists read by software from the paper's tables and supplementary files (Rummagene). Names were converted to human gene symbols, whatever the organism studied; row order is not kept.

Column: Table4.xlsx-Table3-geneid
Caption: Click here for additional data file
Genes (1280): A2M, ABCA1, ABCG1, ABHD12, ABI3, ABL2, ABR, ABTB1, ACE, ACO2, ACOT7, ACP2, ACP5, ACSL1, ACTG1, ACTR3, ADAM28, ADAM8, ADAM9, ADAMDEC1, ADAP2, ADD3, ADM, ADPGK, ADRM1, AGTPBP1, AGTRAP, AHNAK, AHR, AHSA1, AKR1A1, AKR1B1, ALCAM, ALDH2, ALG5, ALOX5AP, ANAPC11, ANKH, ANKRD22, ANPEP, ANXA1, ANXA11, ANXA2, ANXA4, ANXA5, AP1B1, AP1S1, AP1S2, AP2A2, AP2M1, AP2S1, APEX1, APH1A, APLP2, APMAP, APOBEC3A, APOC1, APOE, APOL4, AQP9, AREG, ARF1, ARF3, ARF4, ARHGAP18, ARHGAP26, ARID5B, ARL2, ARL4A, ARL4C, ARL6IP1, ARL6IP5, ARPC2, ASGR1, ASGR2, ATF3, ATF5, ATOX1, ATP13A3, ATP1B1, ATP2B1, ATP2C1, ATP5F1A, ATP5F1B, ATP5IF1, ATP5MC1, ATP5MC2, ATP5MC3, ATP5MF, ATP5MJ, ATP5MK, ATP5PD, ATP5PF, ATP6AP1, ATP6AP2, ATP6V0B, ATP6V0E1, ATP6V1B2, ATP6V1E1, ATP6V1F, ATRAID, AUP1, AVPI1, AXL, B2M, BACH1, BANF1, BASP1, BCAP31, BCL2A1, BEX3, BEX4, BHLHE40, BIRC2, BLVRB, BMP2K, BOLA3, BRI3, BSG, BST1, BST2, BTF3, BTG1, BTG2, C12orf57, C12orf75, C19orf38, C1QA, C1QB, C1QBP, C1QC, C1orf54, C2, C3, C3AR1, C5AR1, C9orf72, CACYBP, CALHM6, CALM1, CALR, CALU, CAMK1, CANX, CAP1, CAPG, CAPZB, CARD16, CARS2, CASP1, CAST, CATSPER1, CBR1, CCDC107, CCDC167, CCDC47, CCDC69, CCL13, CCL18, CCL20, CCL3, CCL3L3, CCL5, CCNI, CCNL1, CCNY, CCT2, CCT3, CD14, CD151, CD163, CD164, CD1A, CD1C, CD1E, CD2, CD209, CD276, CD300A, CD300E, CD302, CD36, CD37, CD38, CD3D, CD4, CD40, CD44, CD47, CD48, CD52, CD53, CD55, CD58, CD59, CD63, CD68, CD7, CD72, CD74, CD80, CD81, CD83, CD84, CD86, CD9, CD93, CDA, CDC37, CDC42EP3, CDK2AP2, CDKN1A, CDKN2D, CEACAM4, CEBPB, CES1, CFD, CFL1, CFP, CHCHD10, CHD9, CHMP5, CHP1, CIAO2B, CIB1, CIITA, CIMAP1B, CISD2, CKAP4, CKLF, CLEC10A, CLEC11A, CLEC12A, CLEC4E, CLEC5A, CLEC7A, CLIC1, CLIC2, CLN8, CLTA, CMKLR1, CNDP2, CNPY2, CNPY3, COMMD4, COMMD6, COMT, COPZ1, CORO1A, CORO1B, CORO1C, COTL1, COX5A, COX5B, COX6A1, COX6C, COX7A2, COX7A2L, COX7B, COX8A, COXFA4, COXFA4L3, CPM, CPPED1, CREBL2, CREG1, CRELD2, CREM, CSF1R, CSF2RA, CSF2RB, CSF3R, CST3, CST7, CSTA, CSTB, CTNNA1, CTNND1, CTSA, CTSB, CTSC, CTSD, CTSH, CTSL, CTSS, CTSZ, CX3CR1, CXCL10, CXCL11, CXCL13, CXCL16, CXCL2, CXCL3, CXCL8, CXCL9, CXCR4, CYB5A, CYBA, CYC1, CYCS, CYFIP1, CYP1B1, CYP2S1, CYRIB, CYSTM1, DAB2, DAD1, DAZAP2, DBI, DBNL, DCTPP1, DCXR, DDAH2, DDOST, DDX21, DDX24, DDX3X, DEGS1, DENND10, DENND1B, DERL1, DNAJB11, DNAJC15, DNAJC8, DNASE2, DNMT1, DNPH1, DOCK4, DOK2, DPEP2, DPP7, DRAM1, DRAP1, DSE, DUSP1, DUSP3, DUSP6, DYNC1I2, DYNLL1, DYNLRB1, EAF1, ECHS1, EDEM2, EEF1A1, EEF1D, EEF2, EGR1, EHD1, EIF1, EIF1B, EIF2S3, EIF3E, EIF3F, EIF3H, EIF3L, EIF3M, EIF4B, EIF5A, EIF5B, ELOB, EMC7, EML4, EMP1, EMP3, ENG, ENO1, ENPP2, ENTPD1, EPSTI1, EREG, ERICH1, ERP44, ETS2, ETV5, EVI2A, EVI2B, EVL, FABP5, FAM110A, FAM162A, FAM50A, FAU, FBP1, FBXL5, FBXO6, FCAR, FCER1A, FCER1G, FCGR1A, FCGR2A, FCGR2B, FCGR3A, FCGRT, FCN1, FGR, FKBP2, FLNA, FLOT1, FMNL2, FN1, FNIP2, FOLR2, FOS, FOSB, FOSL2, FPR1, FPR2, FPR3, FRMD4A, FTL, FUCA1, FUCA2, FUOM, FXYD5, G0S2, G3BP1, GAA, GADD45B, GADD45G, GADD45GIP1, GAL3ST4, GALM, GAS6, GAS7, GBA1, GBP1, GBP4, GBP5, GCA, GCHFR, GDI2, GET3, GGT5, GLA, GLIPR1, GLMP, GLO1, GLUL, GM2A, GMFG, GNA13, GNAS, GNB4, GNG2, GNG5, GNPDA1, GNPTAB, GOLIM4, GPCPD1, GPNMB, GPR137B, GPR183, GPR34, GPRIN3, GPX1, GPX3, GPX4, GRB2, GRINA, GRK2, GRN, GSN, GSTP1, GTF3C6, GZMB, H2AZ2, H3-3A, H3-3B, H4C3, HACD4, HAPLN3, HAVCR2, HERPUD1, HEXA, HEXB, HIPK3, HLA-A, HLA-B, HLA-C, HLA-DMA, HLA-DMB, HLA-DOA, HLA-DPA1, HLA-DPB1, HLA-DQA1, HLA-DQA2, HLA-DQB1, HLA-DQB2, HLA-DRA, HLA-DRB1, HLA-DRB5, HLA-E, HMGB1, HMGB2, HMGN1, HMOX1, HPSE, HS3ST1, HSD17B11, HSD3B7, HSP90AA1, HSP90AB1, HSP90B1, HSPA5, HSPA8, HSPA9, HSPB1, HSPD1, HSPE1, ICAM3, ID3, IDH1, IDH2, IDO1, IER2, IFI16, IFI27, IFI30, IFI35, IFI44L, IFI6, IFIH1, IFIT1, IFIT2, IFIT3, IFITM1, IFITM2, IFITM3, IFNGR1, IGFLR1, IGSF6, IL18, IL18BP, IL1B, IL1RN, IL2RA, IL2RG, IL32, IL3RA, IL4I1, IL6, IL7R, ILF2, INHBA, INSIG1, IRAK3, IRS2, ISCU, ISG15, ISG20, ISOC2, ITGAM, ITGB2, ITGB7, ITM2B, ITPR2, IVNS1ABP, JARID2, JMJD1C, JPT1, JUN, JUNB, JUND, KCNE3, KCNK6, KCNMA1, KCNMB1, KDELR1, KDELR2, KDM6B, KLF10, KLF2, KLF4, KRTCAP2, LAG3, LAGE3, LAIR1, LAMP1, LAMP2, LAMP3, LAMTOR2, LAMTOR4, LAP3, LAPTM4A, LAPTM5, LDHA, LGALS3, LGALS3BP, LGALS9, LGMN, LHFPL2, LILRA2, LILRA5, LILRB4, LILRB5, LIMD2, LIMS1, LIPA, LITAF, LMAN1, LMAN2, LMNA, LPAR6, LRP10, LRPAP1, LRRFIP1, LRRK2, LSM2, LSM4, LST1, LTA4H, LTB, LTB4R, LY6E, LYSMD2, LYST, LYZ, M6PR, MACROH2A1, MAF, MANF, MAP2K3, MAP3K8, MAP7D1, MARCKS, MATK, MAX, MCEMP1, MCL1, MDH1, MEGF9, MERTK, MESD, METTL9, MFSD1, MFSD12, MGAT1, MGST1, MGST2, MGST3, MICAL1, MICOS13, MIDN, MIF, MIF4GD, MKNK1, MLEC, MMP12, MMP14, MMP9, MNDA, MOB1A, MOB3B, MORF4L1, MPEG1, MRC1, MRPL13, MRPL33, MRPL34, MRPL40, MRPL41, MRPL51, MRPL52, MRPL57, MRPS7, MS4A4A, MS4A6A, MS4A7, MSR1, MSRB1, MT-ND3, MT-ND5, MT1E, MT1F, MT1G, MT1X, MTCH2, MTDH, MTHFD2, MTMR11, MTPN, MVP, MX1, MYADM, MYDGF, MYL12A, MYL6, MYO1G, NACA, NAGA, NAGK, NAMPT, NANS, NAPA, NARS1, NASP, NBDY, NBEAL1, NCF1, NCOR2, NDFIP1, NDRG2, NDUFA1, NDUFA12, NDUFA13, NDUFA6, NDUFA9, NDUFAB1, NDUFAF3, NDUFB1, NDUFB2, NDUFB3, NDUFB8, NDUFC2, NDUFS2, NDUFS8, NDUFV2, NECAP2, NECTIN2, NENF, NEU1, NFE2L2, NFKBIA, NFKBIE, NFKBIZ, NHSL2, NINJ1, NLRP3, NME1, NOL7, NOP53, NOPCHAP1, NOTCH2, NPC2, NPM1, NQO2, NR1H3, NR4A3, NRGN, NRP1, NRP2, NUB1, NUCB1, NUCKS1, NUCLEOLIN, NUDT1, NUMB, NUP214, NUPR1, OAZ2, OLFML2B, OLFML3, ORMDL2, OS9, OSTC, OTOA, OTULINL, P2RY6, P4HB, PA2G4, PABPC1, PACSIN2, PAK1, PALD1, PAPSS1, PARK7, PARP1, PARP12, PARP14, PARP9, PCBD1, PCBP2, PCNA, PDAP1, PDCD10, PDIA3, PDIA4, PDIA6, PDXK, PEA15, PEBP1, PECAM1, PELI1, PFDN2, PFDN5, PFKFB3, PFKL, PFKP, PFN1, PGK1, PGLS, PHACTR1, PHB1, PHPT1, PIGT, PKIB, PKM, PLA2G7, PLAAT4, PLAC8, PLAU, PLAUR, PLBD1, PLBD2, PLCG2, PLD3, PLD4, PLEK, PLEKHO1, PLGRKT, PLP2, PLSCR1, PLTP, PLXND1, PMAIP1, PMP22, PNP, PNRC1, POLE4, POLR1D, POLR2E, POU2F2, PPA1, PPA2, PPIA, PPIB, PPIF, PPP1R14A, PPP1R14B, PPP1R15A, PPT1, PRAM1, PRDM1, PRDX1, PRDX4, PRDX6, PRKCB, PRMT1, PRMT2, PRMT9, PROCR, PSAP, PSMA3, PSMA4, PSMA5, PSMA7, PSMB1, PSMB10, PSMB2, PSMB5, PSMB6, PSMB8, PSMB9, PSMC1, PSMC2, PSMC3, PSMC4, PSMC5, PSMD14, PSMD3, PSMD7, PSMD8, PSME2, PSMF1, PTAFR, PTCH2, PTGER2, PTGER4, PTGES2, PTGES3, PTGS1, PTGS2, PTMA, PTMS, PTP4A2, PTPN1, PTPN6, PTTG1IP, QSOX1, RAB13, RAB1A, RAB27A, RAB3D, RAB5C, RAB7A, RAB8A, RAB9A, RABGAP1L, RAC1, RACK1, RAD23A, RALA, RALGDS, RAN, RANBP1, RAPGEF1, RASGRP2, RASSF3, RASSF4, RB1, RBP7, RBPJ, RBX1, RCSD1, REEP5, RENBP, REPIN1, RER1, RETN, RGCC, RGL1, RGS1, RGS10, RGS12, RGS2, RHEB, RHOC, RILPL2, RIPOR2, RNASE1, RNASE2, RNASE6, RNASET2, RNF144B, RNF181, RNF19B, RNF213, RNH1, RPA3, RPL10, RPL11, RPL12, RPL13, RPL13A, RPL14, RPL15, RPL17, RPL18, RPL18A, RPL19, RPL21, RPL22, RPL23, RPL23A, RPL24, RPL26, RPL27, RPL28, RPL29, RPL30, RPL31, RPL32, RPL34, RPL35A, RPL36, RPL36A, RPL37, RPL37A, RPL38, RPL39, RPL41, RPL5, RPL6, RPL7, RPL8, RPL9, RPLP1, RPLP2, RPN1, RPN2, RPS11, RPS12, RPS13, RPS14, RPS15, RPS15A, RPS16, RPS17, RPS18, RPS19BP1, RPS23, RPS24, RPS25, RPS26, RPS27, RPS27A, RPS27L, RPS28, RPS3A, RPS4X, RPS4Y1, RPS6, RPS7, RPS8, RPS9, RPSA, RRBP1, RSL24D1, RSU1, RTCB, RUNX3, RXRA, S100A11, S100A12, S100A4, S100A6, S100A8, S100A9, S100B, S1PR2, SAMD9L, SAMHD1, SATB1, SCAMP2, SCARB2, SCD, SDC2, SDC3, SDF2L1, SDF4, SDHB, SDHC, SDHD, SDS, SDSL, SEC11A, SEC11C, SEC61B, SEL1L3, SELENOM, SELENOP, SELENOS, SELENOT, SELENOW, SELL, SEMA4A, SEPTIN6, SERP1, SERPINA1, SERPINB1, SERPINF1, SERPING1, SGK1, SGPL1, SIGLEC1, SIGLEC10, SIL1, SIRPA, SLAMF7, SLAMF8, SLC15A3, SLC16A10, SLC16A3, SLC24A4, SLC25A19, SLC25A37, SLC25A39, SLC25A5, SLC25A6, SLC2A3, SLC31A1, SLC31A2, SLC39A1, SLC3A2, SLC40A1, SLC43A3, SLC7A8, SLC8A1, SLCO2B1, SLIRP, SMARCD3, SMCHD1, SMIM30, SNRPD1, SNRPG, SNX5, SNX6, SNX8, SOAT1, SOCS1, SOCS3, SOD1, SOD2, SORL1, SPATS2L, SPCS2, SPCS3, SPINT1, SPINT2, SPP1, SPPL2A, SPRED1, SQOR, SQSTM1, SRGN, SRP14, SRSF7, SSB, SSH2, SSR1, SSR3, ST13, ST14, ST8SIA4, STAB1, STAT1, STK17B, STMN1, STMP1, STOM, STX10, STX11, STX4, STXBP2, SUB1, SUCNR1, SULT1A1, SUMO3, SUSD3, SUSD6, SYNGR2, TALDO1, TAP1, TAP2, TAPBP, TAX1BP3, TCEAL4, TCEAL8, TCEAL9, TCF4, TCN2, TECR, TESC, TFPT, TFRC, TGFBI, TGM2, THBD, THBS1, TIMP1, TIPE2, TKT, TLE3, TLE4, TM2D2, TM6SF1, TMA7, TMBIM1, TMBIM6, TMC6, TMCO1, TMED10, TMED2, TMED9, TMEM107, TMEM109, TMEM147, TMEM14C, TMEM154, TMEM167A, TMEM170B, TMEM176A, TMEM176B, TMEM179B, TMEM208, TMEM273, TMEM50A, TMEM51, TMEM59, TMEM70, TMEM71, TMEM9B, TMSB10, TMSB4X, TMT1A, TNFAIP2, TNFAIP3, TNFRSF14, TNFRSF18, TNFRSF1B, TNFRSF21, TNFSF10, TNFSF12, TNIP1, TNS3, TOMM7, TP53I13, TPI1, TPM4, TPMT, TPP1, TPT1, TRADD, TRAM1, TRAPPC3, TREM1, TREM2, TRIB1, TRIM25, TRIP6, TRPM2, TRPV2, TSC22D1, TSPAN15, TSPAN33, TSPAN4, TSPO, TSTD1, TTYH3, TUBA1A, TUBA1B, TUBA1C, TUBB, TUBB4B, TUBB6, TWF2, TXN, TXNDC12, TXNDC17, TYMP, UBA52, UBB, UBC, UBE2A, UBE2D1, UBE2E2, UBE2F, UBE2L3, UBE2L6, UBE2R2, UBXN11, UBXN4, UCP2, UGCG, UGP2, UNC93B1, UPP1, UQCC2, UQCC5, UQCR10, UQCRB, USF2, USP3, VAC14, VAMP5, VAMP8, VASH1, VAT1, VCAN, VCP, VDAC1, VEGFA, VKORC1, VMO1, VMP1, VNN2, VOPP1, VPS29, VSIG4, VSTM1, WDR74, WIPF1, WTAP, XAF1, XRCC6, YBX1, YBX3, YIF1A, YIF1B, YWHAE, YWHAH, ZBED11, ZDHHC12, ZEB2, ZFP36, ZFP36L1, ZNF331, ZNF467, ZNF706, ZNF90

Column: Table7.xlsx-mutation_pvalue-geneid
Caption: Click here for additional data file
Genes (30): AHNAK, AHNAK2, CASP8, CDKN2A, COL11A1, CSMD3, DMD, DNAH5, DST, FAM135B, FAT1, FAT3, FAT4, FLG, KMT2D, LRP1B, MUC16, MUC17, NOTCH1, NSD1, PCLO, PIK3CA, PKHD1L1, PLEC, RYR2, SYNE1, TP53, TTN, USH2A, XIRP2

Column: Table6.xlsx-Table6-name; Table6.xlsx-Table6-shared_name
Caption: Click here for additional data file
Genes (180): AIM2, APOBEC3A, APOBEC3D, APOL3, ARHGAP9, AXL, BATF, BLK, BST2, CALML5, CAND2, CAPN14, CCL13, CCL19, CCL5, CCR7, CD19, CD2, CD247, CD27, CD3D, CD3E, CD3G, CD48, CD5, CD6, CD69, CD7, CD74, CD79A, CD8A, CD96, CEACAM5, CEACAM6, CEACAM7, CIITA, CLCA4, COL1A2, COL6A3, CR2, CRNN, CSTA, CTLA4, CTSW, CXCL10, CXCL11, CXCL13, CXCL17, CXCL9, CXCR3, CXCR6, DDX60, DUOX2, EOMES, EPSTI1, FBLN5, FCGRT, FCRL3, FCRL5, FTH1, FYN, GBP1, GBP2, GBP4, GBP5, GBP6, GGT6, GPR18, GZMA, GZMB, GZMH, GZMK, HERC5, HERC6, HLA-DMA, HLA-DOB, HLA-DRA, HLA-DRB5, HLA-F, HOPX, HSH2D, ICAM3, ICOS, ID3, IDO1, IFI35, IFI44L, IFIH1, IFNG, IGFBP7, IGLL1, IKZF3, IL18RAP, IL33, IRF1, IRF4, IRF7, ISG20, ITGAL, ITK, JAM3, KIR2DL3, KLRB1, KRT13, KRT4, KRT78, LAG3, LAMP3, LAX1, LCN2, LGALS2, LTA, LYPD2, MAL, MAP4K1, MS4A1, MS4A4A, MX1, MX2, MYADM, NCOR2, NKG7, OAS2, OASL, PAPSS2, PDCD1, PLAC8, PLD3, PLEKHO1, POSTN, PRF1, PRRX1, PSAP, PSMB10, PTPN7, RASAL3, RASGRP1, RTP4, S100A8, S100A9, SAMD9L, SASH3, SCEL, SELL, SERPINB13, SERPINF1, SH2B3, SH2D1A, SKAP1, SLA2, SLAMF1, SLAMF7, SPIB, SPINK5, SPN, SPRR2A, SPRR3, SSTR2, STAP1, SULF1, TAP1, TBC1D10C, TCL1A, TEX101, TGM3, TGOLN2, TIGIT, TJP3, TLR10, TMEM108, TNFRSF13B, TNFRSF17, TRAF3IP3, TRAT1, TRIM22, UBA7, UBD, UVRAG, ZBP1, ZNF683
